Paper: PMC7196465
Source: Rummagene, which extracts columns of genes from supplementary tables. Genes are given as human symbols even where the study used another organism, and not in the table's order.

Column: MGG3-8-e1160.nxml--Gene
Caption: After PPI network analyses, the PPI network of DEGs‐lymph gathered in WARS1 cluster and CDC2**5**  The direct targets of dexamethasoneCYP2A6NR3C2CYP11A1CYP3A5CYP2D6CYP2C8NR0B1CYP3A4NOS2CYP3A7CYP17A1CYP1A1
Genes (20): SLC39A14, OGFRL1, SLC25A18, SLC39A11, SRD5A1, ABCC8, CHST3, HELZ2, CDH2, COL6A1, COL6A2, OLAH, CMKLR2, OSBPL5, IL20RB, TIPARP, PLIN2, TAF5L, SLC66A2, CRYAB

Column: MGG3-8-e1160.nxml--Gene_1
Genes (19): IL2RB, C1orf116, ZNF18, NSDHL, PHACTR3, KRT80, PTGER4, SERPINA3, ST3GAL4, TDRD9, GNMT, CEMIP, CCN2, SCNN1A, RASD1, FLVCR2, TMEM43, NET1, ZFP36

Column: MGG3-8-e1160.nxml--Direct_target_gene
Genes (11): ANXA1, CYP2E1, NR3C1, CYP19A1, CYP2C19, NFE2L2, CFTR, CYP1B1, CYP2C9, AR, CYP2B6

Column: MGG3-8-e1160.nxml--Direct_target_gene_1
Genes (12): NOS2, CYP3A5, NR3C2, CYP1A1, CYP17A1, NR0B1, CYP11A1, CYP3A4, CYP2A6, CYP3A7, CYP2C8, CYP2D6
